Source: Rummagene, which extracts columns of genes from supplementary tables. Genes are given as human symbols even where the study used another organism, and not in the table's order.

Genes (38): PLCE1, COL4A5, MUC1, CRB2, NIPBL, TNS1, NOTCH2, ACTN4, LYZ, GREB1L, TBC1D8B, COL4A3, IFIH1, LAMB2, FAH, NPHS1, CLCN5, FGA, UMOD, INF2, WT1, KCNK5, PAX2, NPNT, NUP107, COL4A4, SLC5A2, TRIM8, EHHADH, TTC21B, PKD1, PKHD1, ATP7B, OCRL, COQ8B, TRPC6, ANKS6, NPHS2
Column: 13052_2024_1655_MOESM1_ESM.docx-1-Gene

Paper: PMC11040871
